Source: Rummagene, which extracts columns of genes from supplementary tables. Genes are given as human symbols even where the study used another organism, and not in the table's order.

Genes (269): AAK1 ABL1 ABL2 ADRM1 AHR AKT1 AKT2 AKT3 ALK AR AURKA AURKB BCKDK BCL2 BCL2L1 BCL6 BLK BMP2K BMPR1A BRAF BRD2 BRD3 BRD4 BRD7 BRD9 BRDT BTK BUB1 BUB1B CAMKK1 CD274 CDC20 CDC7 CDK1 CDK10 CDK11A CDK11B CDK12 CDK13 CDK14 CDK16 CDK17 CDK18 CDK2 CDK4 CDK5 CDK6 CDK7 CDK8 CDK9 CHEK1 CIT CLK1 COQ8A COQ8B CRABP1 CRABP2 CRBN CSK CSNK1A1 CSNK1D CSNK1E CSNK2A1 CSNK2A2 CSNK2A3 CYP1B1 DAPK1 DDR2 DHODH DLG4 EED EEF2K EGFR EIF2AK2 EIF2AK4 EIF4E EPHA1 EPHA2 EPHA3 EPHB2 EPHB3 EPHB4 ERBB2 ERN1 ESR1 ESRRA EZH2 FER FGFR1 FGFR2 FKBP1A FLT1 FLT3 FYN GAK GSK3A GSK3B GSPT1 HASPIN HDAC1 HDAC2 HDAC3 HDAC6 HIPK1 HMGCR HTT IDO1 IGF1R IKZF1 IKZF3 IRAK1 IRAK3 IRAK4 ITK JAK1 JAK2 JAK3 KAT2A KAT2B KIT KRAS LATS1 LCK LIMK1 LIMK2 LRRK2 LYN MAP2K1 MAP2K2 MAP2K5 MAP3K1 MAP3K11 MAP3K12 MAP3K20 MAP3K21 MAP3K7 MAP4K1 MAP4K2 MAP4K3 MAP4K5 MAPK1 MAPK10 MAPK11 MAPK12 MAPK13 MAPK14 MAPK3 MAPK6 MAPK7 MAPK8 MAPK9 MAPKAPK2 MAPKAPK3 MAPKAPK5 MAPT MARK2 MARK3 MARK4 MAST3 MCL1 MDM2 MELK MERTK MET METAP2 MINK1 MKNK2 NEK1 NEK2 NEK3 NEK4 NEK9 NLK NTRK1 NTRK2 NTRK3 NUAK1 PAK4 PARP1 PARP2 PARP3 PBRM1 PCNA PDCD1 PDE4A PDE4B PDE4C PDE4D PDE6D PDIK1L PDK1 PDK2 PDK3 PIK3CA PIK3CG PIM2 PIR PKMYT1 PKN3 PLK1 PLK4 PRAG1 PRKAA1 PRKAA2 PRKCI PTK2 PTK2B PTK6 PTPN11 RARA RARB RARG RIOK2 RIPK1 RIPK2 RPS6KA1 RPS6KA3 RPS6KA4 RPS6KA6 RPS6KB1 RPS6KC1 SBK1 SGK3 SIK2 SIK3 SIRT2 SLC9A1 SLC9A2 SLC9A4 SLC9A7 SLC9B1 SMAD3 SMARCA2 SMARCA4 SNCA SNRK SRC STAT3 STK10 STK17A STK17B STK32C STK33 STK35 STK38 STK4 STK40 SUZ12 TACC3 TAOK2 TAOK3 TBCK TBK1 TEC TESK2 TGFBR1 TNK1 TNK2 TRIB3 TRIM24 TRPM7 TTK TYK2 UHMK1 ULK1 ULK3 VHL WEE1 YES1
Column: mmc1.xlsx-S1-Unnamed_4; mmc1.xlsx-S1-Unnamed_5

Genes (14): CCND2 ESR1 ETS2 HLA-DQA1 HLA-DQA2 HLA-DQB1 IBSP RAB5A RABGAP1L SCGB1C1 SPTBN1 SREBF1 TAS1R3 TMX2
Column: mmc1.xlsx-S3-Unnamed_1

Genes (1652): A1BG AAMDC AARSD1 ABHD14B ACAA1 ACADM ACADSB ACE ACE2 ACHE ACOT13 ACOX1 ACP1 ACP5 ACP6 ACRBP ACTA2 ACVRL1 ACY1 ACY3 ACYP1 ADA ADA2 ADAM12 ADAM15 ADAM23 ADAM8 ADAM9 ADAMTS13 ADAMTS15 ADAMTS16 ADAMTS4 ADAMTS8 ADAMTSL2 ADAMTSL4 ADAMTSL5 ADD1 ADGRB3 ADGRD1 ADGRE1 ADGRE2 ADGRE5 ADGRG1 ADH1B ADH4 ADIPOQ AFAP1 AFP AGER AGR2 AGRN AGRP AGT AGXT AHCY AHNAK AHNAK2 AHSG AIF1 AIF1L AK2 AKR1B1 AKR1C4 AKR7L AKT3 ALCAM ALDH3A1 ALDH5A1 ALPP AMBP AMN AMOTL2 AMPD3 AMY2A AMY2B ANG ANGPT1 ANGPT2 ANGPTL1 ANGPTL4 ANGPTL7 ANKMY2 ANKRD54 ANPEP ANXA11 ANXA2 ANXA3 ANXA5 AOC1 AOC3 AP1G2 APBB1IP APCS APEX1 APOA1 APOA2 APOBR APOD APOE APOF APOH APOL1 APOM APP APPL2 APRT ARB2A AREG ARFIP1 ARG1 ARHGAP25 ARHGAP45 ARHGEF10 ARHGEF5 ARL2BP ARSA ARSB ART5 ASAH1 ASAH2 ASGR1 ASGR2 ASPN ASPSCR1 ASRGL1 ATG4A ATP5IF1 ATP6V1G2 ATRAID ATRN ATXN10 ATXN3 AXL B3GNT7 B4GALT1 B4GAT1 BACC1 BAG3 BAIAP2 BANK1 BCAM BCAN BCAT1 BCHE BCL2L15 BCR BID BIRC2 BLMH BLNK BLVRB BMP10 BMP6 BMPER BOC BOLA1 BPIFA2 BPIFB1 BPIFB2 BRSK2 BSG BST1 BST2 BTC BTD BTN1A1 BTN2A1 BTN3A2 C1GALT1C1 C1QA C1QL2 C1QTNF1 C1QTNF5 C1QTNF9 C1R C1RL C1S C1orf116 C2CD2L C2orf69 C5 C6orf58 C7 C8B C9 CA1 CA12 CA13 CA2 CA3 CA4 CA5A CA6 CA9 CACNB3 CALB1 CALB2 CALCB CALCOCO1 CALCOCO2 CAMKK1 CANT1 CAPG CARHSP1 CASP10 CASP3 CASP7 CASP8 CASP9 CAT CBLIF CBLN4 CC2D1A CCDC134 CCDC50 CCDC80 CCER2 CCL13 CCL14 CCL16 CCL17 CCL18 CCL19 CCL2 CCL20 CCL21 CCL22 CCL23 CCL24 CCL25 CCL26 CCL27 CCL3 CCL5 CCL8 CCN1 CCN2 CCN3 CCN4 CCS CD101 CD14 CD160 CD163 CD164 CD164L2 CD177 CD1C CD200 CD200R1 CD207 CD209 CD22 CD244 CD248 CD27 CD274 CD276 CD28 CD2AP CD300A CD300C CD300E CD300LF CD300LG CD302 CD33 CD34 CD36 CD38 CD4 CD40 CD40LG CD46 CD48 CD5 CD55 CD58 CD59 CD5L CD6 CD63 CD69 CD7 CD72 CD74 CD79B CD80 CD83 CD84 CD86 CD8A CD99L2 CDA CDC27 CDCP1 CDH15 CDH2 CDH23 CDH3 CDH5 CDH6 CDHR1 CDHR2 CDHR5 CDKN1A CDNF CDON CEACAM1 CEACAM16 CEACAM19 CEACAM20 CEACAM5 CEACAM6 CEACAM8 CELA2A CELA3A CELSR2 CEMIP2 CEP152 CEP170 CEP20 CEP43 CERT1 CES1 CES2 CES3 CETN3 CFB CFD CFH CFHR2 CFHR5 CFI CFP CGREF1 CHAC2 CHAD CHCHD10 CHCHD6 CHGA CHGB CHI3L1 CHIT1 CHL1 CHLSN CHMP1A CHMP6 CIAPIN1 CILP CIT CKAP4 CLC CLEC10A CLEC11A CLEC12A CLEC14A CLEC1A CLEC1B CLEC3B CLEC4A CLEC4C CLEC4D CLEC4G CLEC4M CLEC5A CLEC6A CLEC7A CLGN CLIC5 CLIP2 CLPS CLSTN2 CLSTN3 CLU CLUL1 CMC1 CNDP1 CNPY4 CNTN1 CNTN3 CNTN4 CNTN5 CNTNAP2 COCH COL15A1 COL18A1 COL1A1 COL24A1 COL28A1 COL2A1 COL4A1 COL5A1 COL6A3 COL9A1 COLEC12 COMMD1 COMP COMT COQ7 CPA1 CPA2 CPA4 CPB1 CPB2 CPE CPM CPOX CPPED1 CPQ CPVL CPXM1 CR1 CR2 CRACR2A CRADD CREG1 CRELD1 CRELD2 CRH CRHBP CRIM1 CRIP2 CRISP2 CRISP3 CRNN CRTAC1 CRTAM CRYBB1 CRYGD CRYM CRYZL1 CSF1 CSF1R CSF2 CSF2RB CSF3R CSPG4 CST1 CST3 CST5 CST6 CST7 CTBS CTRB1 CTRC CTRL CTSB CTSC CTSD CTSE CTSF CTSO CTSV CTSZ CWC15 CXADR CXCL1 CXCL10 CXCL11 CXCL12 CXCL13 CXCL17 CXCL5 CXCL6 CXCL8 CXCL9 CYB5R2 CYTL1 DAPK2 DAPP1 DARS1 DBH DBI DBNL DCBLD2 DCC DCTPP1 DCXR DDAH1 DDC DDI2 DDT DECR1 DFFA DHRS4L2 DIPK2B DKK1 DKK3 DKK4 DKKL1 DLL1 DMP1 DNAJA4 DNAJB6 DNAJC21 DNAJC6 DNER DNM1 DNMBP DNPEP DNPH1 DOC2B DOK2 DPEP1 DPEP2 DPP10 DPP4 DPP6 DPT DPY30 DRAXIN DSC2 DSCAM DSG2 DSG3 DSG4 DTD1 DTX3 DTYMK DUSP29 DXO EBAG9 ECE1 ECHDC3 ECHS1 ECI2 ECM1 EDA2R EDAR EDDM3B EDN1 EFCAB14 EFEMP1 EFHD1 EFNA1 EGFL7 EGFLAM EGFR EGLN1 EHD3 EIF2AK2 EIF2AK3 EIF5 ELAC1 ELN ELOA ENAH ENDOU ENG ENO1 ENO3 ENPEP ENPP2 ENPP5 ENPP6 ENPP7 ENSA ENTPD5 ENTPD6 EPHA1 EPHA2 EPHA4 EPHB4 EPHB6 EPO EPPK1 EPS8L2 ERBB2 ERBB3 ERBB4 ERC2 EREG ERI1 ERMAP ERN1 ERP44 ESAM ESM1 ESYT2 EVI5 EXTL1 F11 F11R F12 F13B F2 F2R F3 F7 F9 FABP1 FABP2 FABP3 FABP4 FABP5 FABP6 FABP9 FADD FAM171B FAM20A FAM3B FAM3D FAP FAS FASLG FBLN2 FBN2 FBP1 FCAMR FCAR FCER1A FCER2 FCGR2A FCGR2B FCN1 FCN2 FCRL1 FCRL2 FCRL3 FCRL6 FCRLB FES FETUB FGA FGF2 FGF21 FGF23 FGF5 FGFBP1 FGFBP2 FGFR2 FGFR4 FGL1 FGR FHIT FIS1 FKBP14 FKBP1B FKBP4 FKBP5 FKBPL FLRT2 FLT4 FN1 FNDC1 FOLH1 FOLR1 FOLR2 FOXJ3 FOXO1 FRZB FSHB FST FSTL1 FSTL3 FTCD FUCA1 FUOM FURIN FUT8 GAGE2A GAL GALNT10 GALNT2 GALNT3 GALNT5 GALNT7 GAS2 GAS6 GASK1A GBP1 GBP2 GC GCLM GCNT1 GDF15 GDNF GFAP GFER GFRA1 GFRA2 GFRAL GGCT GGH GGT1 GGT5 GHR GHRL GIMAP7 GIPC2 GIPC3 GIT1 GLA GLB1 GLO1 GLRX GLRX5 GLT8D2 GM2A GMFG GMPR2 GNAS GNLY GNPDA1 GOLGA3 GOLM2 GP1BB GP2 GP5 GP6 GPA33 GPC1 GPC5 GPHA2 GPIHBP1 GPNMB GPR158 GPR15LG GPR37 GPRC5C GRAP2 GRHPR GRIK2 GRK5 GRN GRP GSN GSTA1 GSTP1 GSTT2B GUCA2A GUSB GZMA GZMH HADH HAGH HAVCR1 HAVCR2 HBZ HCLS1 HDGF HEBP1 HEG1 HEPH HGF HGFAC HIP1R HJV HLA-E HMBS HMCN2 HMOX1 HNMT HPGDS HPSE HRC HRG HS1BP3 HS3ST3B1 HS6ST1 HS6ST2 HSBP1 HSD17B14 HSDL2 HSPA1A HSPA2 HSPG2 HYAL1 HYOU1 ICAM1 ICAM3 ICAM4 ICAM5 IDI2 IDO1 IDS IDUA IFI30 IFIT3 IFNAR1 IFNGR1 IFNGR2 IFNLR1 IGBP1 IGDCC4 IGF1R IGF2R IGFBP2 IGFBP3 IGFBP6 IGFBP7 IGFBPL1 IGHMBP2 IGSF21 IGSF3 IGSF8 IGSF9 IL10 IL10RA IL10RB IL12B IL12RB1 IL13RA1 IL15RA IL17C IL17D IL17RA IL17RB IL18 IL18BP IL18R1 IL19 IL1R1 IL1R2 IL1RAP IL1RN IL22RA1 IL2RA IL31RA IL32 IL33 IL33R IL34 IL36A IL36G IL36R IL4R IL5RA IL6R IL6ST IL7 IL7R IMPA1 INHBB INHBC INPP1 INSL4 INSL5 IPCEF1 IQGAP2 IRAK4 ISLR2 ISM1 IST1 ITGA11 ITGA6 ITGAM ITGAV ITGB2 ITGB6 ITGB7 ITIH1 ITIH3 ITIH4 ITIH5 ITM2A ITPA JAM3 KAZALD1 KDR KEL KHK KIAA0319 KIF1C KIR2DL2 KIR2DL3 KIR2DS4 KIRREL2 KIT KITLG KLB KLK1 KLK10 KLK11 KLK12 KLK13 KLK14 KLK15 KLK3 KLK4 KLK6 KLK7 KLK8 KLKB1 KLRD1 KLRF1 KRT19 KRT5 KYNU L1CAM LACTB2 LAG3 LAIR1 LAIR2 LAMA4 LAMP1 LAMP2 LAMP3 LAYN LBP LCAT LCN15 LCP1 LDLRAP1 LECT2 LEPR LGALS1 LGALS3BP LGALS4 LGALS8 LGALS9 LGMN LHB LIFR LILRA2 LILRA3 LILRA6 LILRB1 LILRB2 LILRB5 LPA LPCAT2 LPL LPO LRCH4 LRIG1 LRIG3 LRP11 LRPAP1 LRRC37A2 LRRFIP1 LRRN1 LRTM2 LSP1 LTA LTA4H LTB LTBP2 LTBP3 LTBR LUZP2 LXN LY6D LY75 LY9 LY96 LYAR LYPD8 LYSMD3 LYVE1 LYZL2 LZTFL1 M6PR MAD1L1 MAGED1 MAMDC2 MAN1A2 MANF MANSC4 MAP2 MAP2K1 MAP4K5 MAPK13 MAPK9 MAPKAPK2 MARCO MASP1 MATN2 MATN3 MAVS MAX MBL2 MCAM MCEE MCEMP1 MCFD2 MDGA1 MECR MEGF10 MEGF11 MEGF9 MELTF MEP1A MEP1B MEPE MERTK METAP1D MFAP4 MFAP5 MFGE8 MGLL MGMT MIA MIF MILR1 MINDY1 MINK1 MITD1 MLN MME MMP1 MMP10 MMP12 MMP7 MMP8 MMP9 MOCS2 MOG MPHOSPH8 MPI MPO MSMB MSR1 MSRA MST1 MSTN MTHFD2 MTHFSD MTIF3 MTSS2 MTUS1 MUC13 MUC16 MUC2 MVK MYDGF MYOM2 MYOM3 NAA80 NAAA NAGA NAGK NAGPA NAPRT NBL1 NBN NCAM1 NCAN NCF2 NCR1 NCS1 NECTIN2 NECTIN4 NELL1 NELL2 NEO1 NFATC1 NFKB1 NFKBIE NFU1 NHERF2 NHLRC3 NID1 NID2 NIT1 NIT2 NME3 NMI NMNAT1 NOMO1 NOS1 NOS2 NOTCH2 NPC2 NPL NPPB NPTX1 NPTXR NRP1 NRP2 NRTN NSFL1C NT5C NT5C3A NT5E NTF3 NTRK2 NTRK3 NUB1 NUCB2 NUDT16 NUDT2 NUDT5 NUMB NXPH3 OBP2B OCLN ODAM OGA OGFR OGN OLFM4 OMG OMP OPHN1 OPLAH OPTC OSCAR OSM OSMR OTOA OXT P4HB PACS2 PADI2 PADI4 PAEP PAFAH2 PAG1 PALM PALM2AKAP2 PAM PAMR1 PAPPA PARD3 PARK7 PARP1 PBLD PCBD1 PCDH1 PCDH12 PCDH17 PCDH7 PCDH9 PCDHB15 PCOLCE PCSK7 PCSK9 PDCD1LG2 PDCD5 PDCD6 PDE5A PDGFA PDGFC PDGFRA PDIA4 PDIA5 PDZD2 PDZK1 PEAR1 PECR PENK PEPD PER3 PF4 PFKFB2 PGD PGLYRP1 PGLYRP2 PGLYRP4 PHACTR2 PHYKPL PI16 PI3 PIBF1 PIGR PIK3AP1 PIK3IP1 PILRA PILRB PINLYP PKD2 PKLR PKN3 PLA2G15 PLA2G1B PLA2G2A PLA2G7 PLAT PLAU PLAUR PLB1 PLCB2 PLEKHO1 PLG PLIN3 PLSCR3 PLTP PLXDC1 PLXDC2 PLXNA4 PLXNB2 PLXNB3 PM20D1 PMM2 PMVK PNLIPRP2 PODXL POF1B POMC PON1 PON2 PON3 PPCDC PPM1F PPP1R14A PPP1R14D PPP2R5A PRAP1 PRCP PRDX1 PRDX3 PRDX5 PRDX6 PRELP PRG2 PRG3 PRKAR2A PRKG1 PRND PROCR PROK1 PROS1 PRR4 PRRT3 PRSS2 PRSS22 PRSS27 PRSS53 PRSS8 PRTFDC1 PRTG PRTN3 PSAP PSAPL1 PSCA PSG1 PSMD9 PSME1 PSME2 PSMG3 PSRC1 PSTPIP2 PTGES2 PTGR1 PTH1R PTK7 PTPRB PTPRF PTPRH PTPRK PTPRM PTPRN2 PTPRR PTPRS PTPRZ1 PTS PTX3 PVALB PVR PXDNL PXN PYDC1 PYY PZP QPCT QSOX1 RAB11FIP3 RAB33A RAB44 RABEPK RABGAP1L RALB RANBP1 RARRES1 RARRES2 RASSF2 RBKS RBM17 RBP1 RBP2 RBP5 RBPMS2 RECK REEP4 REG1A REG1B REG3A REG3G REG4 RELT REN RET RETN RGMA RGMB RIGI RILP RILPL2 RLN2 RNASE1 RNASE10 RNASE3 RNASE4 RNASE6 RNASEH2A RNASET2 RNF149 RNF43 ROBO1 ROBO2 ROBO4 ROR1 RP2 RPA2 RPE RPL14 RRM2B RSPO1 RSPO3 RTBDN RTN4IP1 RTN4R RWDD1 S100A11 S100A12 S100A13 S100A16 S100A4 S100G SAA4 SAMD9L SAT2 SAXO6 SCAMP3 SCARA5 SCARB2 SCARF1 SCARF2 SCG3 SCGB1A1 SCGB3A1 SCGB3A2 SCGN SCLY SCN4B SCRN1 SDC1 SDCCAG8 SDK2 SEC31A SEL1L SELE SELENOP SELL SELP SELPLG SEMA4D SEMA7A SEPTIN8 SERPINA1 SERPINA12 SERPINA3 SERPINA4 SERPINA5 SERPINA7 SERPINA9 SERPINB1 SERPINB6 SERPINB8 SERPINB9 SERPINC1 SERPIND1 SERPINE1 SERPINE2 SERPINF1 SERPINF2 SERPING1 SERPINI1 SERPINI2 SESTD1 SETMAR SEZ6L SEZ6L2 SF3B4 SFRP1 SFRP4 SFTPA1 SFTPA2 SFTPD SGSH SH2D1A SH3BP1 SH3GLB2 SHBG SHH SHISA5 SHMT1 SHPK SIAE SIGLEC10 SIGLEC5 SIGLEC6 SIGLEC7 SIGLEC8 SIGLEC9 SIL1 SIRPA SIRPB1 SIRT2 SLA2 SLAMF1 SLAMF6 SLAMF7 SLAMF8 SLC16A1 SLC27A4 SLC39A5 SLC4A1 SLIT2 SLITRK1 SLITRK2 SLITRK6 SLMAP SLURP1 SMAD3 SMOC1 SMOC2 SMPD1 SMPDL3A SNAP25 SNAP29 SNCG SNED1 SNX15 SNX18 SNX9 SOD1 SOD2 SOD3 SORCS2 SORD SORT1 SOST SPAG1 SPARCL1 SPESP1 SPINK1 SPINK2 SPINK4 SPINK5 SPINK6 SPINT1 SPINT2 SPOCK1 SPON1 SPON2 SPP1 SPRED2 SPRR3 SPRY2 SPTLC1 SRPX SSC4D ST13 ST3GAL1 ST6GAL1 STAB2 STAT2 STC1 STK4 STX16 STX7 STX8 SUGP1 SULT1A1 SULT2A1 SUMF2 SUOX SUSD1 SUSD2 SUSD4 SV2A SWAP70 SYAP1 SYTL4 TACSTD2 TAFA5 TALDO1 TBC1D17 TBC1D23 TBCA TBCC TCL1A TCN1 TCN2 TCOF1 TCTN3 TDP1 TDRKH TEF TEK TEX101 TF TFF1 TFF2 TFF3 TFPI TFPI2 TFRC TG TGFA TGFB1 TGFB2 TGFBI TGM2 TGOLN2 THBD THBS2 THBS4 THOP1 THPO THSD1 THTPA THY1 TIE1 TIGAR TIGIT TIMD4 TIMM10 TIMP1 TIMP2 TIMP3 TIMP4 TINAGL1 TIPE2 TJAP1 TK1 TLR1 TLR3 TLR4 TMED8 TMEM25 TMPRSS15 TMPRSS5 TNC TNFAIP2 TNFAIP8 TNFRSF10A TNFRSF10B TNFRSF12A TNFRSF13B TNFRSF14 TNFRSF19 TNFRSF1A TNFRSF1B TNFRSF21 TNFRSF6B TNFRSF8 TNFRSF9 TNFSF10 TNFSF11 TNFSF12 TNFSF13 TNFSF13B TNFSF14 TNFSF8 TNR TNXB TOP2B TOR1AIP1 TP53 TP53I3 TPK1 TPMT TPP1 TPPP3 TPR TRDMT1 TREH TREM2 TREML2 TRIM21 TRIM25 TRIM40 TRIM5 TRIM58 TSC22D1 TSPAN1 TSPAN15 TSPAN8 TSPYL1 TST TTF2 TTR TXNDC15 TXNDC5 TXNDC9 TXNRD1 TYMP TYRO3 TYRP1 UBAC1 UBE2L6 ULBP2 UPB1 UROD UROS USP28 USP8 UXS1 VAMP5 VAMP8 VASH1 VASN VAT1 VAV3 VCAM1 VCAN VCPKMT VEGFA VEGFB VEGFC VEGFD VIT VMO1 VNN2 VSIG10 VSIG10L VSIG2 VSIG4 VSIR VSNL1 VSTM1 VSTM2L VTCN1 VTI1A VWA1 VWC2L VWF WARS1 WASF1 WASHC3 WFDC1 WFDC2 WFIKKN1 WFIKKN2 WIF1 WNT9A WWP2 XCL1 XG XPNPEP2 XRCC4 YAP1 YES1 YOD1 ZBP1 ZBTB16 ZFYVE19 ZP3
Column: mmc1.xlsx-S11-Unnamed_4

Genes (1254): A1BG A2M A2ML1 ABHD10 ABLIM3 ACAA1 ACADM ACADSB ACAN ACAT1 ACAT2 ACBD7 ACE ACOT13 ACOT8 ACP1 ACP5 ACP6 ACVRL1 ACY1 ADA2 ADAM23 ADAMTS13 ADAMTS5 ADAMTSL1 ADAMTSL2 ADGRE2 ADGRF5 ADH1A ADH4 ADH7 ADIPOQ ADSS1 AFM AGAP2 AGER AGRN AGRP AGT AIF1 AIF1L AKR1A1 AKR1B1 AKR1C4 AKR7A2 AKR7A3 ALAD ALCAM ALDH2 ALDH3A1 ALDH3B1 ALDH6A1 ALDOB ALDOC ALKBH3 AMBP AMIGO2 AMY2A AMY2B ANG ANGPT2 ANGPTL1 ANGPTL3 ANKRD27 ANTXR2 ANXA1 ANXA11 ANXA2 ANXA4 ANXA5 AOC1 AP1G2 AP2A2 APCS APOA4 APOA5 APOB APOBEC3G APOC3 APOE APOH APOL3 APOM ARB2A ARFIP1 ARG2 ARHGAP25 ARHGAP45 ARHGEF25 ARPC1B ARRB1 ARSA ARSB ARSK ASAH2 ASF1A ASGR1 ASL ASPH ATOX1 ATP1B2 ATRN ATXN3 AZGP1 B3GALT6 B3GLCT B3GNT8 B4GALT1 B4GALT2 B4GALT6 B4GALT7 BCAM BCAN BCAT2 BCHE BDH2 BDNF BID BIN1 BMPER BOC BOLA3 BPHL BPI BPNT2 BRSK2 BST1 BTC BTD BTN3A3 BTNL9 C1GALT1C1 C1QC C1QTNF3 C1QTNF5 C1RL C1S C1orf198 C2 C3 C4BPA C5 C6 C7 C8B C8G C9 CA1 CA10 CA11 CA13 CA3 CA5B CA6 CABLES2 CACYBP CADM1 CALCOCO2 CAMKK1 CAPG CAPN1 CARD9 CASP3 CASS4 CAT CBL CBLIF CBLN1 CBLN4 CBR1 CBR3 CCDC126 CCDC80 CCL17 CCL21 CCL22 CCL25 CCM2 CCN3 CCN4 CCNH CCS CD14 CD163 CD177 CD200 CD200R1 CD209 CD274 CD300A CD300C CD33 CD36 CD40LG CD48 CD55 CD58 CD59 CD5L CD68 CD7 CD72 CD8A CDCP1 CDH5 CDKN1B CDNF CDON CELA2A CEMIP2 CERT1 CETN3 CFD CFH CFHR5 CFI CHAD CHIT1 CHKB CHL1 CHMP2B CHMP3 CHRDL1 CHST15 CHST4 CKMT2 CLEC11A CLEC12A CLEC1B CLEC3B CLEC4C CLIC5 CLMP CLN5 CLPS CLSTN1 CMBL CNDP1 CNN1 CNP CNPY3 CNRIP1 CNTFR CNTN1 CNTN4 CNTN5 CNTNAP2 COCH COL10A1 COL11A2 COL15A1 COL18A1 COL2A1 COL6A1 COL6A2 COL6A3 COL9A1 COLEC10 COLEC11 COLEC12 COLGALT1 COMP CPA4 CPB1 CPB2 CPM CPN2 CPNE1 CPOX CPQ CPXM1 CR1 CR2 CRABP2 CRADD CRAT CREG1 CRELD1 CRHBP CRISP2 CRISPLD2 CRLF1 CRNN CROT CRP CRTAC1 CRTAM CRYBB1 CRYGD CRYZ CSF1R CSGALNACT2 CSRP1 CST3 CST4 CST5 CST7 CTRB1 CTSB CTSD CTSF CTSH CTSO CTSS CTSV CTSZ CX3CL1 CXCL1 CXCL11 CXCL12 CXCL16 CXCL5 CXCL6 CYB5D2 CYB5R2 CYTL1 DAPK2 DAPP1 DARS1 DBI DBNL DCLK1 DCTPP1 DCXR DDC DDT DECR2 DEF6 DEFA5 DEFB1 DKK1 DKK3 DLD DLK2 DLL1 DNAJB11 DNAJB12 DNAJB14 DNAJB4 DNAJB6 DNAJC10 DNAJC17 DNER DPEP1 DPEP2 DPP7 DPT DPY30 DSC2 DSCAM DSG2 DTD1 DTD2 DTYMK DUSP28 EBI3 ECH1 ECI1 ECI2 ECM1 EDA EDAR EFEMP1 EFNB1 EFS EGF EGFL6 EGFLAM EGFR EGLN1 EHBP1 ELANE ELMO1 EMILIN3 ENDOU ENG ENGASE ENO3 ENPEP ENPP2 ENPP5 ENPP6 ENPP7 ENSA ENTPD1 ENTPD5 ENTPD6 EPB41 EPHA1 EPHA10 EPHA2 EPHA4 EPHA5 EPHB2 EPHB6 ERAP1 ERAP2 ERBB3 EREG ERN1 ERO1B ESAM ESD ESM1 ESS2 ETFA EVA1C EVL F11 F13B F2 F5 F7 FABP1 FABP2 FAH FAHD1 FAIM FAM151A FAM162A FAM171B FAM177A1 FAM20A FAM20B FAM234B FAM3B FAM3D FAP FAS FASN FBLN1 FBLN5 FBP1 FBP2 FCGR2A FCMR FCN1 FCN2 FCN3 FCRL1 FCRL3 FCRL4 FCRL6 FCRLB FER FETUB FGF2 FGFR1 FGFR3 FGL1 FGR FH FHIT FIS1 FJX1 FKBP1B FKBP4 FKBP7 FLII FLRT2 FLRT3 FLT4 FMOD FN1 FOLH1 FRZB FSTL1 FSTL3 FSTL4 FTCD FUT3 FUT5 FUT8 GAA GABARAPL2 GALNT16 GAS6 GATM GBP1 GBP2 GC GCA GCDH GCKR GCLM GDF15 GDI2 GFRA1 GFRA2 GFRAL GGH GGPS1 GKN2 GLA GLIPR2 GLO1 GLRX GLRX2 GLRX3 GLTPD2 GLYAT GMPR GMPR2 GNLY GNMT GNPDA1 GNPTG GNRH2 GOLM1 GP1BA GP5 GP6 GPC1 GPC5 GPC6 GPCPD1 GPD1 GPNMB GPX7 GREM1 GRHPR GRN GRPEL1 GSN GSR GSS GSTA1 GSTO1 GSTP1 GSTT2B GSTZ1 GUCA2B GUK1 GUSB GXYLT1 GZMK GZMM H6PD HABP4 HADH HAGH HAPLN1 HAPLN4 HAVCR1 HAVCR2 HBZ HDGF HDHD2 HDHD3 HEBP1 HEXB HGD HGFAC HHIP HIBCH HJV HK2 HMG20B HMOX1 HNRNPAB HOMER2 HP HPGDS HPSE HRG HS3ST3B1 HS6ST1 HS6ST3 HSD17B14 HSF1 HSP90B1 HSPG2 HTATIP2 HTN3 HTRA1 HYAL1 IBSP ICAM5 IDH1 IDI1 IDI2 IDUA IFIT3 IFNAR1 IFNGR2 IFNLR1 IGBP1 IGDCC4 IGF2R IGFALS IGFBP3 IGFBP7 IGLL1 IGSF8 IL11RA IL15RA IL17B IL17RA IL17RD IL18R1 IL18RAP IL1R1 IL1R2 IL1RAP IL1RN IL22RA2 IL27RA IL33R IL36R IL5RA IL6R IL6ST IL7R IL9 IMPA1 INHBB INHBC INPP5B INSL5 IRAG1 IRAK4 IRF3 ISG15 ISLR2 ISOC1 ITGA2 ITIH1 ITIH2 ITIH3 ITIH4 ITIH5 ITLN1 ITPA ITPKA IVD KCNAB2 KDR KIAA1549L KIAA2013 KIR2DL4 KL KLB KLK10 KLK11 KLK12 KLK13 KLK14 KLK3 KLK7 KLK8 KLRB1 KNG1 KREMEN1 KRT5 KYAT3 KYNU LAG3 LAMC2 LANCL1 LARGE1 LBP LCN1 LCT LDHA LDHC LDLRAP1 LEAP2 LEFTY2 LEPR LGALS2 LGALS3 LGALS3BP LGALS4 LGALS9 LGALSL LGMN LGR4 LIFR LILRA2 LILRA4 LILRA5 LILRA6 LILRB3 LILRB5 LIMA1 LINGO1 LIPN LMAN2L LPO LRIG1 LRIG3 LRP11 LRP12 LRP4 LRP8 LRPAP1 LRRC15 LRRTM4 LSAMP LTF LUM LY75 LY9 LYN LYPD3 LYPLAL1 LYVE1 MAD1L1 MAGI2 MAN1C1 MANBA MANEA MANF MANSC1 MANSC4 MAP2K1 MAPK12 MAPK13 MAPK3 MAPKAPK2 MATN2 MATN3 MATN4 MAX MBL2 MCEE MCF2L MCL1 MDGA1 MDK MET METTL24 MFAP2 MFAP4 MFGE8 MFNG MGAT2 MGAT4B MGAT4C MIA MICB MLN MLYCD MMAB MMP1 MMP10 MMP12 MMP13 MMP16 MMP19 MMP7 MMP8 MPL MPO MPPED2 MRC2 MSR1 MST1 MTHFD2 MTHFS MTHFSD MTIF3 MTMR6 MTPAP MTRF1L MUC16 MVD MX1 MXRA8 MYBPC1 MYDGF MYO6 MYOC MYORG MYZAP NADK NAE1 NAGK NAGLU NAGPA NANS NAXE NCAM1 NCAN NCR1 NCR3 NDE1 NDST1 NEGR1 NEK7 NELL1 NEO1 NFASC NFKB1 NFU1 NHEJ1 NID1 NID2 NIT2 NLGN2 NME4 NMRAL1 NMRK1 NOG NOTCH1 NOTUM NPL NPNT NPPB NPTX1 NPTX2 NPTXR NPW NQO1 NRP1 NRXN3 NSF NT5C NT5C2 NT5C3A NT5DC3 NT5E NT5M NTM NTN1 NTN4 NTNG1 NTRK3 NUDCD3 NUDT12 NUDT5 OAF OBP2B OLA1 OLFM1 OLFM2 OLFM3 OLFML3 OMG OSMR OTC OVCA2 OXT PAM PARK7 PARVA PATE4 PC PCBD1 PCDH9 PCNP PCOLCE PCOLCE2 PCSK1 PCSK2 PCSK7 PCSK9 PCYOX1 PDCD1LG2 PDCD5 PDCD6IP PDE3A PDE4A PDE5A PDGFC PDGFD PDGFRA PDIA5 PDK2 PDLIM1 PDLIM4 PEAR1 PEBP1 PECR PF4 PF4V1 PFKM PGLYRP2 PGLYRP3 PGM1 PGM2 PGP PHEX PIANP PIGR PILRA PIN4 PIP PIP4K2A PIR PKLR PKP2 PLA2G12B PLA2G2A PLA2G7 PLA2R1 PLAT PLAU PLAUR PLCG1 PLCG2 PLD3 PLEK PLEKHA1 PLEKHA7 PLG PLOD2 PLTP PLXDC2 PLXNA1 PLXNA4 PLXNB2 PLXNC1 PLXND1 PMEL PMM2 PMVK PNKP PNLIPRP1 PNP POFUT1 POFUT3 POGLUT1 POGLUT3 POLI POLM POMGNT2 POR POSTN PPA1 PPCS PPFIA1 PPIC PPID PPIE PPIL1 PPT1 PRCP PRDX1 PREP PRG3 PRKCSH PROK2 PROS1 PRPSAP1 PRPSAP2 PRSS2 PRSS22 PRSS27 PRSS3 PRSS57 PRTN3 PSAP PSAPL1 PSAT1 PSG3 PSG9 PSMB1 PSMB4 PSMD9 PTGES2 PTGFRN PTGR1 PTGR3 PTHLH PTK7 PTN PTPN7 PTPN9 PTPRJ PTPRU PXDN PYGL PZP QDPR QPCT QPCTL RAB1A RAB22A RAB2B RAB31 RAB6B RALB RAP1GDS1 RARRES1 RARRES2 RBM17 RBP1 RBP4 RBP5 RBP7 RECQL REG1A REG1B REG3A REG3G REG4 REN RET RETN REXO2 RFK RGMA RGS18 RIGI RMDN1 RNASE1 RNASE2 RNASE3 RNASE4 RNASE6 RNASET2 RNPEP ROBO1 ROBO2 ROR1 ROR2 RPE RPIA RPS6KA1 RRAS2 RRM2B RSPO1 RSPO3 RSPO4 RTN4IP1 RTN4R RTP4 S100A12 S100A7 SAA4 SAR1A SARS2 SAT2 SBDS SCARF1 SCARF2 SCG3 SCGB3A1 SCUBE1 SCUBE3 SDCBP2 SDF2L1 SDSL SECTM1 SELE SELENOW SELL SELP SELPLG SEMA3C SEMA3E SEMA4D SEMA5A SEPSECS SERPINA1 SERPINA10 SERPINA11 SERPINA12 SERPINA3 SERPINA4 SERPINA5 SERPINA7 SERPINA9 SERPINB13 SERPINB5 SERPINB8 SERPINE1 SERPINE2 SERPINF1 SERPINF2 SERPING1 SFRP1 SFRP4 SFTPB SFTPD SGK3 SH2D1A SH3BGRL2 SH3BGRL3 SHBG SHMT1 SIAE SIGLEC5 SIGLEC6 SIGLEC7 SIGLEC9 SIRPA SIRPB1 SIRPG SLAMF6 SLAMF7 SLITRK3 SLITRK6 SLPI SMAP1 SMOC1 SMOC2 SMPD1 SMPDL3A SNAP29 SNCA SNPH SNX1 SOD3 SORD SPARCL1 SPATA20 SPHK1 SPHK2 SPINK1 SPINK2 SPINK4 SPINK5 SPINK6 SPINK7 SPINT1 SPINT3 SPOCK2 SPOCK3 SPON1 SPON2 SRA1 SRGN SRI SRL ST3GAL1 ST3GAL6 STAMBPL1 STARD5 STAT6 STC1 STIM1 STX7 SULT1A3 SULT1C2 SULT2A1 SVEP1 SWAP70 SYK SYT11 TAC1 TAGLN TAGLN2 TAPBP TAPBPL TAX1BP3 TBCB TCEA2 TCL1A TCN1 TEC TEK TEPSIN TES TESC TF TFF1 TFF2 TFF3 TFPI TFRC TGFBI TGFBR3 TGM2 TGM3 THBS2 THBS4 THG1L THSD1 TIE1 TIMD4 TIMP4 TIRAP TK2 TLE5 TLR1 TLR3 TMEM106A TMEM106B TMEM132A TMEM132B TMEM132C TMEM132D TMEM190 TMEM9 TNC TNFAIP3 TNFAIP6 TNFAIP8 TNFRSF17 TNFRSF1B TNFRSF21 TNFRSF6B TNFSF12 TNFSF14 TNFSF8 TNR TNXB TP53I3 TPST1 TPST2 TRDMT1 TREM2 TREML2 TRIM3 TSG101 TSTD1 TTL TWSG1 TXNDC15 TXNDC5 TXNL4B TYRO3 UBASH3B UBE2F UBLCP1 UCMA UGDH ULK3 UNC45A UNC5B UNC5C UNC5D UPP1 UROD UROS USP15 USP8 UST VEGFA VEGFC VEGFD VIM VIT VNN2 VPS26A VSIR VTN VWA1 VWA2 VWC2 VWF WARS1 WFDC1 WFIKKN1 WFIKKN2 WIF1 WWOX XCL2 XG XRCC4 XXYLT1 YWHAB
Column: mmc1.xlsx-S12-Unnamed_4

Genes (916): A2ML1 A4GNT ABLIM3 ACADSB ACADVL ACAN ACAP2 ACAT2 ACP5 ACVRL1 ACY1 ADAMTS15 ADAMTSL1 ADAMTSL2 ADGRE2 ADH1A ADH1B ADH1C ADH5 ADH6 ADH7 ADI1 ADIPOQ ADPRS ADSS1 AGER AGRN AGT AIF1 AKR7A2 AKR7A3 ALAD ALDH1A1 ALDH3A1 ALDH3B1 ALDOC ALKBH3 ALPG ANGPT1 ANGPT2 ANGPTL1 ANGPTL4 ANKRD27 ANTXR2 ANXA1 ANXA11 ANXA4 ANXA5 ANXA7 AOC2 AP2A2 APCS APLP2 APMAP APOA4 APOB APOBEC3G APOF APOL1 APOM APP ARB2A ARF4 ARFIP1 ARG1 ARHGAP25 ARHGAP45 ARHGEF25 ARL3 ARL4D ARRB1 ARSB ASL ASPH ASRGL1 ATF6B ATXN3 AZGP1 B3GALT6 B3GLCT B3GNT2 B4GALT1 B4GALT2 BAG1 BCAN BDH2 BDNF BGN BID BIN1 BLVRA BLVRB BMP10 BMP7 BOC BPHL BPIFA2 BRSK2 BTC BTNL9 C1QTNF3 C1QTNF5 C1QTNF9 C1RL C1orf198 C1orf56 C3 C5 C6 C9 CA1 CA10 CA11 CA3 CADM1 CADM3 CALCB CAMP CAPN2 CASS4 CAT CBLN1 CBLN4 CCDC126 CCDC134 CCL11 CCL17 CCL23 CCL28 CCL3 CCL3L1 CCL5 CCM2 CCNH CCS CCT5 CD14 CD160 CD200 CD200R1 CD209 CD244 CD248 CD274 CD300C CD4 CD46 CD58 CD59 CD5L CD7 CD72 CD86 CDCP1 CDH17 CDH5 CDHR5 CDKN1B CDNF CEACAM8 CEL CELA2A CETN3 CFH CFHR3 CFL2 CFP CHAD CHGA CHGB CHI3L2 CHKB CHL1 CHRD CHRDL1 CHST11 CHST12 CHST15 CHST4 CHST9 CINP CLEC11A CLINT1 CLMP CLN5 CLSTN2 CMPK1 CNDP1 CNP CNPY3 CNTFR CNTN1 CNTN4 COCH COL10A1 COL18A1 COL3A1 COL6A2 COL6A3 COL9A1 COMP CPB1 CPLX1 CPM CPOX CPZ CR2 CRADD CRAT CREB3L4 CREG1 CRISPLD2 CRKL CRLF1 CRNN CRTAM CRYBB1 CRYGD CSF1R CSGALNACT2 CSRP1 CST3 CST4 CTSD CTSF CTSO CX3CL1 CXCL10 CXCL12 CXCL5 CYB5A CYB5D2 CYB5R2 CYRIB DAPK2 DARS2 DBNL DCLK1 DCTD DCTPP1 DDX19A DDX19B DECR1 DEFA5 DKK3 DLD DLG3 DLK2 DLL1 DLL4 DNAJB1 DNAJB12 DNAJB14 DNAJB4 DNAJB6 DNAJB9 DNAJC10 DNER DNPH1 DPEP2 DPY30 DSCAM DSG2 DTD1 DTD2 DUSP28 DUT DYNLL2 ECH1 ECHS1 ECI1 EDA2R EDIL3 EFNA3 EFNA4 EFNB2 EGF EGFLAM EGFR EGLN1 EIF1AD ELANE ELMO1 EMILIN3 ENG ENO1 ENO2 ENPP6 ENTPD6 EPB41 EPHA10 EPHB1 EPHB4 ERBB3 ESAM ESD ESM1 ESS2 ETFA EVA1C EVL F2 F8 F9 FABP1 FAM171B FAM234B FAM3B FAM3D FAS FBLN1 FBLN5 FBP1 FBP2 FCER2 FCMR FCN1 FCRL6 FER FETUB FGF23 FGFBP3 FGFR3 FGG FGR FH FIS1 FJX1 FKBP1B FKBP2 FKBP4 FLII FLRT2 FLT4 FMOD FN1 FOLR2 FOXO3 FRZB FSTL1 FSTL4 FTL G6PD GALNT13 GALNT16 GALP GAPDHS GAS1 GAS6 GATM GCA GCKR GCLM GFER GFRA1 GFRA2 GFRAL GFUS GGPS1 GHR GHRL GLIPR2 GLRX GLRX2 GLRX3 GLTPD2 GM2A GMFG GMPR2 GNMT GNPTG GOLM1 GOLM2 GP6 GPCPD1 GPNMB GRAP2 GRN GSR GSTP1 GUK1 GZMB GZMK HADH HAGH HAMP HAPLN1 HBQ1 HDGF HDGFL3 HDHD3 HEXB HEXIM1 HEXIM2 HGD HHIP HJV HK2 HOMER2 HPCAL1 HS6ST1 HSD17B14 HSPA1A HSPA1L HSPG2 HTN3 HTRA1 HYAL1 IBSP IDH1 IDI1 IDS IFI16 IFIT3 IFNLR1 IGFBP1 IGFBP2 IGFBP3 IGFBP4 IGFBP5 IGFBP7 IGLON5 IGSF8 IL10RB IL12RB1 IL17B IL18BP IL18RAP IL1R1 IL1RN IL20RA IL22 IL2RB IL36R IL6ST INPP5B INSL5 IRAG1 IRF3 ISG15 ISOC1 ITGA2 ITPKA IVD JUND KCNAB2 KDR KIR2DL4 KIR3DS1 KL KLC1 KLK12 KLK3 KLK7 KLK8 KLRB1 KNG1 KPNA6 KREMEN1 KRT20 KRT5 LAG3 LANCL1 LARGE1 LAYN LCN1 LCN2 LCP1 LDHA LDHB LDLRAP1 LEAP2 LEFTY2 LGALS2 LGALS3BP LGALS4 LGALS9 LGALSL LGMN LHB LIFR LMAN2L LOXL3 LPO LRP12 LRRC15 LRRTM4 LSAMP LTF LYPD3 LYPLAL1 LYVE1 LZIC MAD1L1 MAN1A2 MAN1C1 MANF MANSC1 MAP1LC3A MAPK13 MAPK8 MAPK9 MAPKAPK2 MAPRE1 MAPRE2 MARK3 MATN2 MATN4 MAX MCEE MCEMP1 MCF2L MCTS1 MDK MET METAP1 METTL24 MFAP4 MFGE8 MGAT1 MGAT2 MGP MINPP1 MMP10 MMP7 MMP8 MMP9 MOB1A MPG MPPED2 MPST MRC2 MSMP MSR1 MTHFD2 MTRF1L MUC16 MVD MXRA7 MYBPC1 MYOC MYOM2 MYORG MYZAP NADK NAGK NANS NAPG NAXE NCAM1 NCAN NCR1 NDE1 NDST1 NECTIN4 NEK7 NETO1 NFASC NID1 NLGN1 NLGN4X NMB NME2 NMRK1 NMT2 NNMT NOG NPDC1 NPL NPNT NPPA NPPB NPTX2 NRCAM NRP1 NRP2 NT5C3A NT5DC3 NT5M NTN4 NTRK2 NTRK3 NUCB1 NUDT1 NUDT2 NUDT5 OBP2B OLFML3 OPHN1 OSMR OTC OVCA2 PAICS PATE4 PCBD1 PCBD2 PCDH9 PCNP PCOLCE PCSK2 PCSK9 PDCD6 PDCD6IP PDGFD PDHX PDLIM1 PDLIM4 PDXK PEAR1 PECR PEX14 PF4V1 PFKM PGLYRP1 PGLYRP2 PGLYRP3 PGM1 PGM2 PGRMC1 PHEX PHPT1 PI3 PIANP PIGR PIN4 PKDCC PKLR PKP2 PLA2G12B PLAAT2 PLAT PLAUR PLCG1 PLCG2 PLEK PLEKHA1 PLG PLOD2 PLXNA1 PLXNA4 PMM2 PMVK PNKP PNLIP PNLIPRP1 PNP POGLUT3 POLI POLM POR POSTN PPA1 PPA2 PPCS PPID PPIH PPP1R14A PPP1R1A PPT1 PRCP PRDX6 PREP PRG2 PRKCA PRKCSH PROC PROS1 PRSS1 PRSS2 PRSS22 PRSS27 PRSS8 PRXL2A PSAP PSAT1 PSG7 PSMD9 PSME1 PTEN PTGDS PTGES2 PTGR3 PTHLH PTK7 PTN PTPN7 PTPN9 PTPRS PXDN QPCT QPCTL RAB1A RAB21 RAB31 RAB6B RAD1 RAD23B RARRES2 RBP1 RBP4 RBP5 RBP7 RCAN1 RCN1 REG1A REG1B REG4 RELT REN RET RETN RFESD RGMB RGS18 RIPK2 RNASE1 RNASE2 RNASE3 RNPEP ROR1 ROR2 RPE RPL12 RPS6KA1 RRM1 RSPO1 RSPO4 RTN4IP1 RTN4R S100A12 S100A14 S100A16 S100A2 S100A4 S100A6 SAA2 SAR1A SARS2 SBDS SCARF2 SCO2 SCUBE3 SDF2 SDSL SECTM1 SELP SELPLG SEMA3C SEMA3G SEMA4A SEMA4C SEMA6B SEPSECS SERPINA11 SERPINA5 SERPINA7 SERPINA9 SERPINB1 SERPINB13 SERPINB4 SERPINB5 SERPINB8 SERPIND1 SERPINF1 SERPINF2 SERPINH1 SEZ6L SF3B4 SFRP1 SFRP4 SGK3 SH2D1A SH3BGRL2 SH3BP2 SHBG SHH SIAE SIGLEC1 SIGLEC7 SIRPG SLAMF6 SLITRK1 SLITRK3 SLITRK5 SMAD1 SMAP1 SMOC1 SMOC2 SMPDL3A SNAP29 SNUPN SNX1 SNX8 SORCS1 SORD SPINK1 SPINK2 SPINK4 SPINK7 SPINT1 SPOCK2 SPON1 SRA1 SRGN SRI ST3GAL1 ST6GALNAC6 ST8SIA6 STAMBPL1 STARD5 STAT3 STIM1 STUB1 STX7 STX8 SULT1A3 SUMO3 SVEP1 SYK SYTL4 TAGLN TAGLN2 TBCB TBCE TCEA2 TCL1A TCN1 TEC TEK TEPSIN TES TF TFF2 TFPI TFPI2 TGM4 THBS4 THYN1 TIGIT TIMD4 TIMP2 TIMP4 TIRAP TLE5 TLL1 TLR2 TMEM132B TMEM9 TNFAIP3 TNFAIP8 TNFRSF11B TNFRSF17 TNFRSF1A TNFRSF1B TNFRSF21 TNFSF13B TNFSF14 TNFSF15 TNFSF8 TNR TPI1 TPM4 TPP1 TPST2 TREM1 TREM2 TREML1 TRIL TRIM3 TRIP10 TSG101 TSSC4 TSTD1 TTL TXNDC15 TXNL4B UAP1 UBASH3B UBLCP1 UBXN2B UCMA UGDH UGT1A6 ULK3 UNC45A UNC5B UNC5D UPP1 UROD UROS USP15 USP8 UST VARS1 VAV1 VEGFA VEGFC VIM VOPP1 VPS26A VSIR VTA1 VTI1B VWF WFDC2 WFDC5 WFIKKN1 WIF1 WWOX XG XRCC4 XXYLT1 YWHAB ZG16 ZG16B ZYX
Column: mmc1.xlsx-S13-Unnamed_4

Paper: PMC12266175
